Paper: PMC11304394
Gene lists read by software from the paper's tables and supplementary files (Rummagene). Names were converted to human gene symbols, whatever the organism studied; row order is not kept.

Column: pr4c00153_si_002.xlsx-Table_S4-Table_S4_Results_of_normality_tests
Genes (47): CCL11, CCL13, CCL19, CCL2, CCL23, CCL3, CCL4, CCL7, CCL8, CSF1, CSF2, CSF3, CXCL10, CXCL11, CXCL12, CXCL8, CXCL9, EGF, FLT3LG, HGF, IFNG, IL10, IL13, IL15, IL17A, IL17C, IL17F, IL18, IL2, IL22, IL27, IL31, IL4, IL5, IL6, IL7, LTA, MMP1, MMP12, OLR1, OSM, TGFA, TNF, TNFSF10, TNFSF12, TSLP, VEGFA

Column: pr4c00153_si_003.xlsx-Table_S5-Table_S5_-_Parametric_tests_for_miRNAs_and_inflammatory_mediators; pr4c00153_si_004.xlsx-Table_S6-Table_S6_-_Nonparametric_tests_results_for_miRNAs_and_inflammatory_mediators
Genes (49): CCL11, CCL13, CCL19, CCL2, CCL23, CCL3, CCL4, CCL7, CCL8, CSF1, CSF2, CSF3, CXCL10, CXCL11, CXCL12, CXCL8, CXCL9, EGF, FLT3LG, HGF, IFNG, IL10, IL13, IL15, IL17A, IL17C, IL17F, IL18, IL1B, IL2, IL22, IL27, IL31, IL33, IL4, IL5, IL6, IL7, LTA, MMP1, MMP12, OLR1, OSM, TGFA, TNF, TNFSF10, TNFSF12, TSLP, VEGFA
